Paper: PMC10928085
Source: Rummagene, which extracts columns of genes from supplementary tables. Genes are given as human symbols even where the study used another organism, and not in the table's order.

Column: 41467_2024_46600_MOESM13_ESM.xlsx-SuppDataS10_xx_EXPORT_annotated-gn
Genes (466): AARS1, AARS2, ABCD3, ABHD10, ACAA1, ACAA2, ACAD9, ACADM, ACADS, ACAT1, ACAT2, ACO1, ACO2, ACOT8, ACOX3, ACP2, ADCY5, ADH5, AGK, AGPS, AK4, ALDH1B1, ALDH2, ALDH4A1, ALDH5A1, APEH, ARSA, ARSB, ASAH1, ASPH, ATP1A1, ATP1B1, ATP2A2, ATP2B1, ATP2B4, ATP5F1A, ATP5F1B, ATP5PB, BCAM, BCAP31, BCAT2, BCKDHA, BDH2, BOP1, CALR, CANX, CDC37, CDH2, CFL1, CIRBP, CKB, CLPP, CLPX, CNDP2, CNPY2, CNPY3, COLGALT1, COQ9, COTL1, COX4I1, COX5A, COX5B, COX7A2L, CPOX, CPT2, CS, CSTF2, CTNNA1, CTNNA3, CTNNB1, CTNND1, CTSB, CTSC, CTSD, CTSL, CTSZ, CXADR, CYC1, DBT, DDOST, DDX18, DDX21, DDX24, DDX5, DDX6, DECR2, DEK, DHCR7, DHRS4, DIAPH3, DLAT, DLD, DLST, DMAC2L, DMD, DPM1, EARS2, EBNA1BP2, ECHS1, EEFSEC, EHHADH, EMC3, ERLEC1, ERLIN1, ERLIN2, ERMP1, ERP29, ERP44, ETFA, FAH, FBL, FDXR, FECH, FKBP2, FLOT1, FTSJ3, GAA, GALE, GALK1, GALNT2, GBE1, GCSH, GFUS, GGH, GLA, GLG1, GLO1, GLUD1, GNAI3, GNL2, GNPAT, GNS, GOLGB1, GOLIM4, GOSR1, GOT1, GOT2, GPAA1, GPD2, GRWD1, GSTT1, GTPBP4, H1-0, H1-10, H1-2, H1-3, H1-4, H1-5, H2AX, H4C9, HACD3, HADH, HADHA, HEXB, HIBADH, HIBCH, HMGB2, HMGB3, HMGN2, HNRNPA0, HNRNPA3, HP1BP3, HPRT1, HRC, HSD17B4, HSPA4, HSPE1, HYOU1, IDH2, IDH3A, IDH3B, IGF2BP1, IGF2BP2, ILF2, IMPA1, ITGA2, ITGA5, ITGB1, ITPR3, IVD, JUP, KHSRP, KRI1, KTN1, LARS2, LASP1, LDB3, LDHB, LETM1, LGALS3, LPCAT4, LRRC8A, LSS, LUC7L3, MACROH2A1, MAN2B1, MAT2A, MB, MDH1, MDH2, ME2, MIA3, MMUT, MOGS, MPI, MRPL58, MSN, MTHFD2, MTIF2, MTPN, MTREX, MVD, MYH4, MYH6, MYH7, MYL2, MYL3, NADK2, NAGLU, NAT10, NCAPD2, NCAPG, NDUFA10, NDUFA2, NDUFA9, NDUFS3, NDUFS4, NDUFV2, NEBL, NEU1, NNT, NOC2L, NOC3L, NOL9, NOLC1, NOP14, NOP16, NOP56, NOP58, NPM1, NRDC, NSDHL, OAT, OXCT1, P4HB, PAFAH1B3, PALM, PDIA3, PDIA4, PDIA5, PDLIM1, PDLIM5, PDP1, PDS5A, PFN1, PGLS, PGM1, PGM3, PGRMC1, PHPT1, PIGS, PITRM1, PLA2G15, PLBD2, PLN, PLOD3, PLXNB2, PMPCA, PMPCB, POFUT1, POGLUT1, POGLUT3, POP1, POR, PPCS, PPIB, PPIF, PRCP, PRP4K, PRPF3, PSAT1, PSMA1, PSMA2, PSMA4, PSMA6, PSMA7, PSMB1, PSMB2, PSMB3, PSMB4, PSMB5, PSMB6, PSMB7, PSMC1, PSMC2, PSMC4, PSMD1, PSMD11, PSMD12, PSMD13, PSMD14, PSMD2, PSMD3, PSMD4, PSMD6, PSMD8, PYCR1, RCC1, RCN1, RDH11, RFTN1, RHOG, RNH1, RPL10, RPL10A, RPL11, RPL12, RPL13, RPL13A, RPL14, RPL15, RPL17, RPL18, RPL18A, RPL19, RPL21, RPL22, RPL23, RPL23A, RPL24, RPL27, RPL28, RPL29, RPL3, RPL30, RPL31, RPL32, RPL34, RPL35, RPL35A, RPL36, RPL36A, RPL37A, RPL38, RPL4, RPL5, RPL6, RPL7, RPL7A, RPL8, RPL9, RPLP0, RPLP1, RPLP2, RPN1, RPS10, RPS11, RPS12, RPS13, RPS14, RPS15, RPS15A, RPS16, RPS18, RPS19, RPS2, RPS20, RPS23, RPS26, RPS3, RPS3A, RPS4X, RPS5, RPS6, RPS7, RPS8, RPS9, RPSA, RRAS, RYR2, RYR3, SARS1, SCAF1, SCARB2, SDF2L1, SDHA, SDHB, SEC61B, SEC62, SEC63, SERPINB1, SERPINH1, SF3A3, SGPL1, SGTA, SKIC3, SLC16A1, SLC25A11, SLC25A12, SLC25A24, SLC27A4, SLC29A1, SMC1A, SMC2, SMC4, SMS, SNAP23, SNRNP200, SNRPA, SNRPA1, SNU13, SPCS2, SPTLC1, SRM, SRPRA, SRPRB, SSBP1, SSR1, STIM1, STT3B, STX4, SUCLG1, TAGLN2, TALDO1, TBCA, TBL2, TECR, TGOLN2, THOP1, TIMM10, TIMM13, TIMM23, TIMM44, TIMM8B, TIMM9, TIPRL, TM9SF4, TMED4, TMED5, TMEM165, TMSB4X, TMX1, TMX3, TNNC1, TNNI1, TNNT2, TOMM40, TOMM70, TPM2, TPM4, TSFM, TSR1, TUFM, TXNDC12, TXNDC17, TXNDC5, UBA6, UBAC2, UBE2M, UCHL3, UQCRC1, UQCRC2, UQCRFS1, UQCRH, VPS13A, WDR1
